Paper: PMC4050975
Source: Rummagene, which extracts columns of genes from supplementary tables. Genes are given as human symbols even where the study used another organism, and not in the table's order.

Column: nihms581495.nxml--Unnamed_2
Caption: WBC and platelet counts. We carried forward variants in 19 genes (gene-based P<1×10−4) and 4**2**  Gene-based association resultsWe list in this table genes that are exome-wide significant (P<3.9×10−7) or that have both strong statistical evidence and biological candidacy. The remaining gene-based results are in Supplementary Table 4. We analyzed association between rare non-synonymous (missense, nonsense) and splice site variants and blood cell traits using the Burden T1 and SKAT gene-based tests. When applicable, we also conditioned on GWAS sentinel SNPs or excluded low-frequency variants strongly associated with the traitsGeneEPOHBBCXCR2SH2B3TUBB1
Genes (5): HBB, SH2B3, TUBB1, CXCR2, EPO
